Paper: PMC12029805
Gene lists read by software from the paper's tables and supplementary files (Rummagene). Names were converted to human gene symbols, whatever the organism studied; row order is not kept.

Column: micromachines-16-00430.nxml-Table_4-Experiment_Number
Genes (7): ATP5PF F7 F9 F2 F5 F3 F8
